Paper: PMC3672710
Gene lists read by software from the paper's tables and supplementary files (Rummagene). Names were converted to human gene symbols, whatever the organism studied; row order is not kept.

Column: ar4157-S4.DOC-0-Non-chondrodystrophic_dogs_NC-rich_NP_reference_vs_Mixed_NP
Caption: up- and downregulated genes were found in the microarrays (Table 1 and Additional file **4**)  Additional file 4Table S3 Top regulated genes for microarray analysis. Results obtained for the microarray comparisons between the notochordal cell (NC)-rich nucleus pulposus (NP), mixed NP, and chondrocyte-like cell (CLC)-rich NP in non-chondrodystrophic and chondrodystrophic dogs, and between the breed types for each histological stage  Click here for file
Genes (21): HPR, CD53, LAMA4, RAB38, SRGN, VCAM1, PDE3B, CAV2, EMP2, EMB, NUDT19, CDH8, PLBD1, RINL, ITGA3, CCL23, BMP6, STAT5B, MOSPD2, ST8SIA4, LYZ

Column: ar4157-S4.DOC-0-Non-chondrodystrophic_dogs_NC-rich_NP_reference_vs_Mixed_NP_3
Genes (20): CAV2, MOSPD2, EMB, ITGA3, HP, SRGN, LAMA4, PDE3B, EMP2, STAT5B, BMP6, NUDT19, LYZ, PLBD1, VCAM1, RAB38, RINL, CDH8, ST8SIA4, CD53

Column: ar4157-S4.DOC-3-Chondrodystrophic_dogs_NC-rich_NP_reference_vs_Mixed_NP
Genes (89): DST, TRIM45, TRIM38, ARHGEF10, SYN3, IGSF5, ODAM, NAXE, SNRNP40, WDFY1, SRRM3, FLNB, GOLGB1, ATG16L1, IFT56, MYO3B, VCAN, MT2A, MARCHF4, THRB, OR10A7, BICD1, ACADS, SPSB2, IRF6, C11orf91, SLC39A12, PUDP, PGS1, OR51V1, NUAK2, TPCN2, DPEP3, NDUFA7, EEF1A1, RAB3A, EMC6, SLC25A4, EPHA4, DERL2, CCZ1, C6orf118, MINDY2, SLC44A4, KLHL9, SGSM3, CLEC3B, SOCS1, H6PD, ATM, BICD2, ARFGAP2, FAM3D, RTN4RL1, YIPF2, SETD5, YPEL4, FGF13, FAXDC2, MAT2A, FAM120A, RBMX2, ASTE1, SLC7A1, CFL1, BAZ1B, CFC1, CSDE1, IZUMO1R, MRPS10, TSPAN5, GPR35, CCDC33, LTF, GORASP2, KYAT1, RTF2, PCDH1, STK39, HMG20B, RTN1, CAV3, ADGB, VPS45, G2E3, WNT10B, LAMA2, OR6C4, LSM3

Column: ar4157-S4.DOC-3-Chondrodystrophic_dogs_NC-rich_NP_reference_vs_Mixed_NP_4
Genes (88): SLC39A12, LSM3, TRIM45, ATG16L1, LAMA2, PGS1, C6orf118, CCDC33, CSDE1, MINDY2, KYAT1, ARFGAP2, HMG20B, OR6C4, SLC7A1, MT2A, SOCS1, SPSB2, IFT56, RTN1, OR51V1, TPCN2, TRIM38, NAXE, BICD1, ARHGEF10, GPR35, CFL1, YPEL4, PUDP, YIPF2, MRPS10, EPHA4, FLNB, CAV3, WDFY1, SRRM3, EMC6, BAZ1B, ADGB, IGSF5, FAM120A, SETD5, GOLGB1, VPS45, C11orf91, NUAK2, DERL2, STK39, ASTE1, DST, EEF1A1, MYO3B, MARCHF4, DPEP3, G2E3, IZUMO1R, MAT2A, RAB3A, WNT10B, ATM, RBMX2, FAM3D, VCAN, OR10A7, RTN4RL1, GORASP2, CLEC3B, IRF6, TSPAN5, ODAM, CCZ1, PCDH1, SNRNP40, ACADS, LTF, KLHL9, BICD2, FAXDC2, H6PD, SLC25A4, SLC44A4, SGSM3, THRB, SYN3, RTF2, FGF13, CFC1

Column: ar4157-S4.DOC-4-Chondrodystrophic_dogs_Mixed_NP_ref_vs_CLC-rich_NP
Genes (90): ECPAS, PDK4, SAA1, SCRN1, CDH2, ACKR3, CDO1, LAMB4, PCTP, MYL9, TYW3, NT5E, SPTLC3, RAB20, XCL2, RBP4, PDPN, MN1, PKP2, LUM, ADAMTS19, SDC2, ATP2B1, KCNS3, FJX1, CA8, CPE, AKAP12, RSPO3, CALD1, PCDH20, SORBS2, CHST1, CXCL12, ADCY2, SCRG1, SERPING1, NLGN4X, ENPP2, SRGN, PTGES, PID1, NAP1L1, SLC12A2, SERPINA5, SPARCL1, PLCL1, APLN, THY1, TSPAN13, KRT8, DSC2, TBXT, SLC24A5, DCN, MFAP5, RAB38, PCDH15, KRT19, BMP6, TSPAN7, VWA5A, TMEM50B, EDRF1, SMPDL3A, NRG1, RANBP3L, SLC5A3, MT2A, PMEPA1, NPNT, SPSB2, MRPS27, PCDH7, PRG4, MGP, SORL1, CP, LRRC4, FAM184A, COL2A1, DSC3, TNFRSF21, CENPP, KRT18, COMP, CCDC152, BBOX1, LYST, CA2

Column: ar4157-S4.DOC-4-Chondrodystrophic_dogs_Mixed_NP_ref_vs_CLC-rich_NP_4
Genes (88): SPTLC3, SORBS2, CDH2, VWA5A, MFAP5, CCDC152, DSC3, CXCL12, RSPO3, SERPINA5, MYL9, COL3A1, MGP, PMEPA1, SCRG1, CA2, RAB38, CENPP, KRT18, CDO1, ACKR3, PDPN, SORL1, BMP6, SERPING1, RAB20, SLC12A2, SPSB2, CHST1, SLC24A5, THY1, NPNT, MN1, PCDH15, SAA1, DCN, SMPDL3A, XCL2, PKP2, RBP4, RANBP3L, ATP2B1, FAM184A, ADAMTS19, PCDH7, PRG4, TYW3, SLC5A3, TBXT, APLN, ADCY2, SRGN, MT2A, EDRF1, KRT8, CP, NAP1L1, LYST, PID1, CALD1, ENPP2, NT5E, PCTP, SDC2, AKAP12, PDK4, TMEM50B, KCNS3, LAMB4, FJX1, SCRN1, PLCL1, TNFRSF21, CA8, PTGES, LRRC4, ECPAS, BBOX1, LUM, SPARCL1, NRG1, TSPAN13, CPE, NLGN4X, TSPAN7, DSC2, COMP, MRPS27

Column: ar4157-S4.DOC-5-Chondrodystrophic_dogs_NC-rich_NP_vs_CLC-rich_NP
Genes (91): ECPAS, LGALS1, LUM, PCDH15, ODAM, KCNS3, TUBB2A, PKP2, SERPING1, EPSTI1, MYL9, ADCY2, KCNIP1, SMPDL3A, CCL23, SLC5A3, KRT18, PRG4, SPSB2, PCDH7, PLBD1, CAMP, ATP2B1, NDUFA7, MT2A, S100A12, SLC12A2, STX8, PEX5L, SLC24A5, RAB38, TYW3, AKAP12, EML2, LYZ, SDC2, RBP4, NT5E, SCRG1, LYST, CAV3, YIPF2, S100A8, KRT8, CDO1, SCRN1, SMOC2, PLCL1, LAMB4, COMP, DCN, CPE, CALD1, TSPAN7, RAB20, ENPP2, SEMA3C, PCTP, BRAF, NPNT, THY1, SPARCL1, LRRC4, SERPINA5, CP, PID1, DSC2, CA2, SRGN, NAP1L1, SORBS2, KRT19, CLIC6, C3orf49, S100A9, CA3, VCAN, TF, EDRF1, BBOX1, MRPS27, ARHGEF10, TSPAN13, FRZB, DSC3, APLN, PMEPA1, MFAP5, PHACTR1, RANBP3L, BCAT1

Column: ar4157-S4.DOC-5-Chondrodystrophic_dogs_NC-rich_NP_vs_CLC-rich_NP_4
Genes (90): LYST, EDRF1, SERPINA5, PMEPA1, SCRG1, DSC2, BBOX1, LGALS1, TUBB2A, S100A8, CA3, CAMP, PCTP, RBP4, PLCL1, BRAF, SLC5A3, SMOC2, MYL9, RANBP3L, YIPF2, ECPAS, S100A9, TYW3, SORBS2, SLC24A5, TSPAN13, MRPS27, SERPING1, PCDH15, SEMA3C, RAB38, KRT18, SDC2, LAMB4, DCN, PLBD1, PRG4, DSC3, ADCY2, KCNS3, ARHGEF10, LRRC4, CALD1, RAB20, ATP2B1, MFAP5, KCNIP1, VCAN, PKP2, C3orf49, SPARCL1, AKAP12, CP, CLIC6, PHACTR1, TF, APLN, COMP, SMPDL3A, SRGN, NPNT, MT2A, THY1, SLC12A2, TSPAN7, SPSB2, PID1, LUM, PCDH7, ODAM, CA2, CPE, STX8, CAV3, EML2, EPSTI1, LYZ, CDO1, BCAT1, SCRN1, KRT19, KRT8, S100A12, EHD3, NAP1L1, ENPP2, NT5E, FRZB, PEX5L

Column: ar4157-S4.DOC-6-NC-rich_NP_Non-chondrodystrophic_ref_vs_Chondrodystrophic_dogs
Genes (90): COL3A1, BICD1, TUBB2A, ENC1, YIPF2, PDLIM3, EPHA4, SERPINI1, CPQ, NFIA, SLC39A12, ERRFI1, RTN1, DPP10, CP, RPL13A, VPS45, BCL2, TRIM45, ARHGEF10, FAXDC2, PLPP3, PRC1, SOCS1, MRPL23, KLF4, LRRC4C, BRI3BP, ODAM, LNX2, EMC6, H2BC1, RBM11, PRPF38B, CCDC33, MSMO1, DENND4A, VEGFA, GPN1, SETD5, ODC1, KLHL9, DERL2, HS3ST1, VCAN, GULP1, FYTTD1, NDUFA7, SORBS1, PDPN, PNRC2, TNFRSF25, NUDT4, GRIK3, CDH8, SQLE, CILP, RFTN2, SPSB2, FHL2, HSPH1, C11orf91, FUT8, NFKBIA, H3-3B, PHLDA1, FGF13, SLC44A4, TSPAN5, H2BC18, CCZ1, CYFIP1, FLCN, GNG2, CALN1, YPEL4, MTG2, ITGB1BP2, CCK, SIRAL2, JAG1, MYLIP, P4HB, SLC38A2, TGFBR3, SPP1, GUCY1B1, SFMBT2, KCNJ10, GREM1

Column: ar4157-S4.DOC-6-NC-rich_NP_Non-chondrodystrophic_ref_vs_Chondrodystrophic_dogs_4
Genes (88): SERPINI1, FUT8, BRI3BP, P4HB, GULP1, SFMBT2, NFIA, ARHGEF10, PLPP3, BCL2, SLC38A2, NUDT4, TRIM45, SPSB2, SETD5, CCDC33, DERL2, SLC44A4, YPEL4, RTN1, EPHA4, PNRC2, PRC1, JAG1, DPP10, SORBS1, CILP, SLC39A12, FAXDC2, GRIK3, H2BC18, ERRFI1, VEGFA, DENND4A, CPQ, KLHL9, COL3A1, C11orf91, CCK, YIPF2, FLCN, ENC1, MYLIP, PHLDA1, CALN1, GNG2, MTG2, SOCS1, PDLIM3, FGF13, PDPN, TNFRSF25, RBM11, CDH8, SQLE, VPS45, BICD1, LRRC4C, ODAM, SIRAL2, NFKBIA, ODC1, GPN1, ITGB1BP2, RFTN2, PRPF38B, TGFBR3, H2BC1, MSMO1, RPL13A, VCAN, HSPH1, GUCY1B1, HS3ST1, KCNJ10, TSPAN5, FHL2, H3-3B, CCZ1, CP, LNX2, EMC6, GREM1, FYTTD1, MRPL23, KLF4, SPP1, TUBB2A

Column: ar4157-S4.DOC-7-Mixed_NP_Non-chondrodystrophic_ref_vs_Chondrodystrophic_dogs
Genes (88): NFKBIA, SPP1, ATP1A1, MYL6, SVIL, EMB, PCDH15, GLIPR1, GNRH1, PCDH20, ENC1, PCK1, GUCY1B1, LYST, PDK4, SLC30A1, LRP2, PLBD1, SRSF5, PLCL1, CSTF3, EDRF1, ATG7, PSPH, TRPM7, GNG11, GCKR, RTN1, PLP1, TBXT, HTRA1, HLA-DQB2, H3-3A, SPTLC3, RAB38, LRRC4C, TGFBR3, LDHB, MT2A, ST8SIA4, ZSCAN31, PDGFD, POPDC3, VWA5A, COL4A1, IL4, LNX2, DUSP6, ZCCHC9, NUDT4, TXNDC11, KCNJ10, CKMT2, RSPO3, FLCN, LRATD2, GNG2, FUT8, HCFC2, PTPRO, DSG1, CD53, ATP5F1A, ATL2, DSC3, GDPD2, EPSTI1, PKP2, PTER, TMT1A, DES, NFIL3, LAMB4, PLPP3, KCNK2, HPR, VCAM1, GULP1, DSC2, MUS81, AK5, MN1, EIF4G2, TMEM45A, FBXO32, RAB27A, CCL24, ZBTB16

Column: ar4157-S4.DOC-7-Mixed_NP_Non-chondrodystrophic_ref_vs_Chondrodystrophic_dogs_4
Genes (87): CCL24, GNG11, GLIPR1, PDK4, H3-3B, DES, ZCCHC9, COL4A1, NUDT4, ATL2, EIF4G2, SRSF5, PCK1, IL4, KCNJ10, PLBD1, RAB38, FBXO32, PSPH, PTPRO, CD53, LRRC4C, LDHB, PTER, RTN1, FLCN, HTRA1, ATP5F1A, TXNDC11, GULP1, HCFC2, LRATD2, LRP2, PCDH15, FUT8, ENC1, PLCL1, VCAM1, DSG1, TGFBR3, EPSTI1, ST8SIA4, GDPD2, ATP1B1, GNG2, KCNK2, GCKR, RAB27A, TBXT, DSC3, NFKBIA, ATG7, ZSCAN31, NFIL3, ZBTB16, TRPM7, LAMB4, DSC2, HP, PLP1, MUS81, LNX2, MT2A, SVIL, CSTF3, DUSP6, TMT1A, GNRH1, AK5, PLPP3, CKMT2, VWA5A, TMEM45A, LYST, EMB, RSPO3, SLC30A1, POPDC3, PDGFD, GUCY1B1, PKP2, SPTLC3, SPP1, ATP1A1, MN1, HLA-DQB2, MYL6B

Column: ar4157-S4.DOC-8-CLC-rich_NP_Non-chondrodystrophic_reference_vs_Chondrodystrophic_dogs; ar4157-S4.DOC-8-CLC-rich_NP_Non-chondrodystrophic_reference_vs_Chondrodystrophic_dogs_3
Genes (9): PHYHD1, RSRP1, TBC1D31, VEGFC, SERPINI1, TRMO, ERRFI1, PRPF38B, TOB1
